Gene lists read by software from the paper's tables and supplementary files (Rummagene). Names were converted to human gene symbols, whatever the organism studied; row order is not kept.

Genes (7): MAP4K2 MYC SIN3B KDR NLRC4 TAOK2 TP53
Column: pone.0037029.s008.xls-Sheet1-Supplementary_Table_I_Primers_used_for_PCR_amplification_and_sequencing_of_the_mutated_regions
Caption: sequences for the seven genes chosen for the validation of mutations are included in **Table S1**  Primers used for PCR amplification and sequencing of the mutated regions. Key: *The sequences in bold are the M13 forward and reverse primer sequences added to our specific primers to aid in sequencing reactions.(XLS)  Click here for additional data file

Genes (65): DDB1 ACSM2A TMEM131 CCDC120 NEB TMPRSS6 TEP1 CDON TAOK2 P2RX2 ATG2B HSP90AB1 TRIM25 PAMR1 DGKG NLRC4 HRNR ANKFY1 RYR3 SNURF FOXP2 CABP1 SLC12A2 C10orf71 RNF216 IGF1 CYP4A22 ARID4B CAMSAP1 MYC COL5A1 CDC42BPG OR4Q3 ZEB2 USH2A EMC1 PARP4 CCDC86 CITED2 MAP4K2 PCDHGC3 NIPA1 KDR ADD1 SPTBN5 PRMT2IP PPEF2 SOCS6 TP53 LILRA3 AZGP1 PPP1R17 NR2F2 CACNG6 FCGBP KCNA10 ZNRF3 OBSCN KCNK17 CCDC78 KAT2A SIN3B COL11A1 RPS6KA4 SMPD1
Column: pone.0037029.s009.xls-SNVs-Table_S2_Summary_of_mutated_genes_N_67
Caption: the DNA sequence as shown in the Circos plot [20] (Figure 1, 2 and **Table S2**)  Summary of mutated genes, N = 67. (XLS)  Click here for additional data file

Genes (57): CAMSAP1 C10orf71 CACNG6 EMC1 USH2A SOCS6 KCNK17 HSP90AB1 NLRC4 CCDC120 MAN1B1 CYP4A22 PPEF2 TAOK2 TMEM131 RPS6KA4 PAMR1 ZEB2 OR4Q3 ATG2B CABP1 FOXP2 PARP4 RYR3 NEB TRIM25 SIN3B PPP1R17 TP53 NR2F2 IGF1 HRNR CDON PRMT2IP CCDC78 COL5A1 RNF216 KAT2A TEP1 CITED2 MAP4K2 TMPRSS6 ZNRF3 ACSM2A CDC42BPG DDB1 SLC12A2 COL11A1 P2RX2 SMPD1 CCDC86 SPTBN5 AZGP1 PCDHGC3 NIPA1 MYC ANKFY1
Column: pone.0037029.s009.xls-SNVs-Unnamed_9
Caption: the DNA sequence as shown in the Circos plot [20] (Figure 1, 2 and **Table S2**)  Summary of mutated genes, N = 67. (XLS)  Click here for additional data file

Paper: PMC3359355
